Source: Rummagene, which extracts columns of genes from supplementary tables. Genes are given as human symbols even where the study used another organism, and not in the table's order.

Genes (5): ARHGAP25 LRP5 PLS3 SGMS2 WNT1
Column: 40618_2023_Article_2179.nxml-Table_3-Gene

Paper: PMC10859323
